Paper: PMC8111777
Source: Rummagene, which extracts columns of genes from supplementary tables. Genes are given as human symbols even where the study used another organism, and not in the table's order.

Column: mmc2.xlsx-E_U2OS-Supplementary_table_1_E_Scores_from_inferred_kinase_activity_INKA_analysis_U2OS_cells
Genes (138): CDK14 RAF1 STK38 CSNK1E DAPK3 CHEK1 MAPK14 BUB1 MAP4K5 EGFR PAK2 PRKAA2 LIMK2 STK38L MAP4K4 DYRK1A NLK MAPK6 PRKD1 MAP3K7 HIPK2 CDC42BPB FYN DYRK2 CSNK1G2 EEF2K STK10 MYLK CSNK1G3 MAPK8 AAK1 CSNK1D EPHB2 ROCK1 CAMK2G MAP2K3 STK3 YES1 CLK3 CAMK1D ARAF PRKD2 CDK7 MAP3K2 MET NEK1 CDC42BPG ATM CLK2 ILK EPHA2 NME1 AKT3 GSK3B STK39 MARK2 SRPK1 PBK PAK1 ABL2 PTK2 CDK2 LCK CDK16 LATS1 MARK1 HIPK1 STK4 BRAF CIT MELK GRK2 PRKDC CDK3 PLK1 AKT2 PRKACG GTF2F1 PRKD3 PRKAA1 CLK1 BCKDK MAP2K4 ULK1 RPS6KA3 RPS6KA1 TLK1 TLK2 MARK3 TTK CHEK2 PRKCQ SMG1 WNK3 OXSR1 MAP3K1 NUAK1 MAPK1 ABL1 EIF2AK2 BRSK2 PRKACB BRSK1 PKMYT1 MAP2K2 CAMK1 RPS6KB1 STK24 TAF1 CDK1 PAK4 GSK3A WEE1 PAK3 CAMK4 STK25 PRKCI MAPK3 MTOR MAP3K8 PRKACA CAMK2D PRKCH MAP2K6 MAP2K7 DYRK1B PRKCD WNK1 LIMK1 SRC LATS2 CAMKK1 PRKCA CLK4 ROCK2 LYN PDPK1 ATR

Column: mmc2.xlsx-P_human_liver-Supplementary_table_1_P_Scores_from_inferred_kinase_activity_INKA_analysis_Human_liver
Genes (95): AKT1 ARAF STK25 GRK2 CLK3 MAP2K6 PRKACB PTK2 RAF1 BCKDK MAP2K3 CLK4 CDK14 MAPK9 FGR CDK7 MAP2K2 GSK3A MAPK14 SRC EGFR GTF2F1 ROCK2 CDC42BPA LCK PRKDC PRKCD DYRK1A PRKACA AKT2 PRKCA PRKD2 RPS6KB1 MAP3K2 ROCK1 FRK MAP2K7 CAMKK1 YES1 PRKAA1 STK39 PAK1 CLK1 MAP2K1 PAK2 CDK16 GSK3B MARK2 BRAF MAPK1 MAPK3 ULK1 PRKACG MAPK8 PRKAA2 ERBB2 LATS1 PRKCB EIF2AK2 MYLK MAP4K5 ATM AAK1 FYN NEK4 ABL1 MAP3K7 RPS6KA1 CDC42BPB EEF2K PRKD1 CAMK2A RPS6KA3 CAMK2G PRKCH RPS6KB2 STK24 RIPK1 STK3 PRKCI PRKCG MAPK10 CAMK2B MARK3 PDPK1 ILK CSNK1D PAK4 MAP3K11 MAP2K4 CAMKK2 CAMK2D MAP4K4 CAMK1 MTOR

Column: mmc2.xlsx-U_HCC-Supplementary_table_1_U_Scores_from_inferred_kinase_activity_INKA_analysis_Human_HCC
Genes (106): PRKCD PRKCA MAP3K11 CAMKK2 LCK DYRK2 CAMK2D MAPK14 CDK14 MAPK6 MAP2K4 PRKAA1 MYLK MAP2K2 GRK5 GSK3A NEK1 ARAF PRKACB RPS6KA1 GRK2 LATS1 ROCK1 HCK FRK PAK4 BRAF MAP2K1 CAMKK1 MAP2K7 CDK1 PRKD2 PRKACG PDPK1 EIF2AK2 PRKD3 PRKAA2 MAPK3 MAP2K3 IKBKB PRKCG SRC CAMK2A DYRK1A CLK4 BCKDK LATS2 CDK7 STK10 CLK1 PAK1 CLK2 MAP2K6 PRKG1 NEK4 ILK LIMK2 AKT3 MARK2 MAP3K2 PRKCH LYN CDC42BPB PTK2 PRKCI PRKD1 PAK2 STK38L ERBB2 CSNK1D MAP3K7 ULK1 MTOR PRKDC LIMK1 GSK3B EGFR AKT1 STK3 PRKCB MAPK1 TLK1 CLK3 MAP4K5 AAK1 RPS6KA3 PRKACA CAMK2G ATM ABL1 CDK2 CDC42BPA CSNK1E CDK16 FYN AKT2 MARK3 ROCK2 CDK3 RAF1 SGK3 PKN1 GTF2F1 MAP3K8 EEF2K YES1

Column: mmc2.xlsx-V_melanoma-Unnamed_6; mmc2.xlsx-Y_melanoma-Unnamed_6
Genes (1682): VDAC1 MCRIP1 TGFBI TWF2 TFIP11 FERMT3 SPIRE1 FASN KIAA1143 CAPZA2 RANBP3 KNG1 PGRMC2 TMF1 PLEKHF1 COL16A1 VIPAS39 MFGE8 JOSD1 TBC1D10C MAPKAP1 SZRD1 IFT52 SERBP1 SH3GL1 PSMF1 PTK2B IL1RAPL2 STX6 TBC1D1 PLCG1 MRE11 ILKAP TOE1 CCDC6 WAPL NELFB SLC35H1 AKAP11 ALPL TSC22D4 UNK WAC AGFG1 EMD SRPRA KPNA4 SLC9A1 WDR44 CCDC88A DAB2 TXLNA SUN2 B4GALT1 GTF3C3 OSTM1 PSTPIP1 RBM7 PTPN6 AP1AR SRF PRKAR1A ETV6 PBDC1 KLC4 S100A13 CTPS1 PPP1R7 ITGA4 BCL2L13 SIRT2 TMX1 EXOC2 CKAP4 ARHGAP9 SMAP2 CCN5 APOL1 TMEM51 AFAP1L2 PGM1 SFSWAP RGS14 CAVIN1 BZW2 DNPH1 MTA2 NACA EIF1AD P2RX7 MYO1C HCK CHMP3 ZNF318 CEP170 MYO9B REEP4 FKBP15 ACSS2 ZFP36 SIK2 FAM177A1 KDM3B STX12 PHRF1 DOCK9 ELK3 PLCD3 CDC42BPB STRN3 KIAA0930 SAP30L DIP2C SGTB HNRNPUL2 SNX2 RBM39 CASC3 EEPD1 CLCN7 ZFP36L2 PHKA2 DENND4A STX7 LSM14A RIPOR1 YJU2 DOCK6 AFDN PRKCB BAZ1B SASH1 BASP1 THRAP3 GMIP USO1 HNRNPD LYN ADD1 COLGALT1 SP100 SNX3 EPN1 HERC1 MXRA5 ITSN2 C16orf54 PLXNC1 COBLL1 SRRM2 EIF3G TJP2 C3AR1 MBD1 AKAP12 UNC93B1 BCL2L12 ABCF1 NAGK DDX24 GPR157 RGS10 MVD RAB32 RPL18A FARP1 EHBP1L1 MAPK1 WARS1 PHLDB2 ABCC1 PAK2 LIMD1 IGFBP3 MNAT1 DENND5A SHTN1 BET1 SUMO1 BCR KIF13B UBA6 F2R PRKAB2 KIF1B FOXK1 SH3PXD2B COL6A3 ARHGAP31 YES1 SCRIB MYOF STARD13 TOMM70 RPS6KC1 LRCH1 MAP7D1 RGCC GFPT2 GPHN MARCKSL1 SCARF1 NCOA6 TFPT LRRFIP2 MSN MAPK10 CTNNB1 DAAM2 PPP6R1 ANP32A KIAA1671 SF3A1 SLAIN2 LIG3 MAP3K21 HLA-A UBAP2L SUDS3 RPRD2 RPS3 TMSB10 ABCC3 PACS1 CIAPIN1 C9orf78 RSF1 PPL FMNL2 ARK2N RCOR1 GIT2 BRD1 DHX16 SYNPO CCDC12 AFAP1 EFS GSTZ1 RFC1 SLC38A10 DNM2 GAB2 HSP90AA1 MACROH2A1 SNRNP70 CST3 CDK12 MAX PEBP1 BORCS6 CAVIN3 XPC PAXBP1 DR1 RALGAPA2 SETD7 NUCB1 TCP1 SNX5 BMP2K G3BP1 TLN1 VAMP8 WASHC2C RIN3 SMC3 USP16 APPL1 MARK2 ADAR EVI2B ABLIM3 IRAG1 PUS1 RPAP1 TOR1AIP1 TRIM3 SDAD1 MXRA7 IFI16 CDK11B DYNC1LI1 SIPA1L1 BICC1 RBM15B NAMPT SF1 ANXA1 TRIM24 SAMHD1 MAPK3 NECAP2 PDIA6 NEDD4L ATP6V0A2 SLC27A3 CTNNA1 SNX29 TJP1 TRIM28 CAV1 PLG RAPGEF1 UNC13D ALS2 U2AF2 ASAP2 IQGAP2 SMARCA5 FLNA BABAM1 NIPBL EDC4 EEF2 IFT43 FER1L6 PLEKHA2 TPMT TMOD3 TTYH2 SLC15A4 TBC1D15 SAFB ABCC4 PWP1 RBSN GRK2 MAP3K8 EFHD2 ABI1 PREX1 RALGAPA1 KANK3 CAST CAV2 EHBP1 CXCL10 ERCC5 AP3B1 PLEK RBM25 PHLDB1 HTT NRDC PLCB2 DGKZ SPATA18 PARP4 CIC OXR1 MINK1 LYST GORASP2 CCS MPP1 SERINC1 HNRNPA3 LRRFIP1 MBP RRAGB STK4 EFR3A ANTXR1 RRAGD TOMM20 HNRNPK DCAF8 RAB12 CSNK2B DNAJC5 MAP1B GAPDH APRT TRIM25 KIAA1217 EPB41 SBF2 HECTD4 TAGLN2 ANKIB1 CDC42EP4 PPHLN1 KDM1A VIRMA EPB41L2 BDP1 RMDN3 GJA1 PACSIN2 LSR GTPBP1 NOC2L FGD2 SORBS3 CAD LMNB1 EIF2A APOA2 TNFAIP2 RRBP1 ACLY PHKB PRRC2B UFD1 VPS13C RIPK1 CCDC88B WTAP YAP1 SSB DKC1 PRKRA ACACA SF3B1 EVL MPZL1 PDS5B MCM3 PRRC2A ZC3H14 MAP2K1 TBC1D2B SAP130 RAB14 STRN4 C1orf21 TTLL12 TGFB1I1 C5AR1 SUGP1 PLEKHA5 TRA2A CXCR4 YTHDC2 CALD1 TBC1D4 BMP2 ATG4B ZRANB2 SUPT5H DOK3 TNS2 ATG2B MARCKS ANKRD27 ATP2A2 SPG21 PCM1 BRAF SOS1 APOE DSTN DDX41 LAYN GTF3C1 TACC1 CCNL1 ESYT2 DYNC1I2 ARHGAP25 AP2B1 INHBA RBM8A CTR9 TPD52 PRKG1 SEC62 DBNL DDB2 RAB9A HACE1 NCOR1 RRAGC PPP1R11 PCDH18 SHANK3 CCDC61 LUZP1 SUPT6H FBXL20 LTBP1 TPR NCOR2 SNRK MARF1 EIF4G1 OSBP STBD1 ADD3 FABP1 RBM5 PPP2R5D PRP4K ARHGEF7 KHSRP CPSF2 CCR1 EGFR SCYL2 RCSD1 TBC1D14 MIA3 PPP1R3D CTDSPL2 PGM2L1 RALBP1 CFTR PPP6R2 SMARCC1 KCTD12 TMEM230 MAP3K20 MTOR BCKDHA ZFP91 TMEM87B H4C1 PYGM ZFP36L1 LIPE RCC1 WNK1 BAG6 RASA3 PABIR1 TLE3 MAP2K2 AMPD3 RRAS2 PCNP LMCD1 MDC1 RNF31 KRR1 EIF4EBP2 TASOR PLXDC2 ITGA5 CLIC6 CYTIP RIN2 FUNDC1 TCEA2 ARHGDIA MYO1F JPT1 SLA DCP2 BCAS3 DOCK8 BUD13 SLK PRKCA UBE2J1 HPS5 FLNC TRIM22 ARHGEF6 NPM1 NRBP1 SNX9 ADSL KLC2 TBC1D25 SNX17 MAPK4 SAMD4A ARHGAP4 RNF130 LILRB5 CSRP1 DOCK1 C2CD5 MYCT1 FN1 GAB1 PCBP1 TEX2 CAPG FGA VCL NADK HIRIP3 CWF19L2 PPFIBP1 LRCH3 RIC8A POGZ CDS2 COL6A2 CHAMP1 PIKFYVE NIBAN2 CFL1 CD276 LARP4B AAK1 TYMP SDF4 NUP98 GAPVD1 ICAM1 FIP1L1 PI4K2A PLA2G4A DDIT3 WDR55 PPM1H CLN3 RAB7A SRRM1 ZBTB7A SERPINC1 COPB2 SRC CD44 SORBS2 NOLC1 EPB41L3 SLC16A3 VAPA PRKAR2B PSMB10 PPIP5K2 TRAFD1 ARHGAP23 SIN3A PFKFB2 HNRNPU MKI67 DDX21 HSPA12B ARMC10 ZYX COPE SNTB1 TBC1D22A SIPA1 CNN3 HECW2 NSFL1C HLA-B CLTC TAF15 ELF4 PUM2 KHDRBS1 CTU2 UBR4 ATP2B1 MATR3 NFIB RNF25 ZMYM4 ARAP1 CERS2 IRF2BP2 GRIPAP1 POLR2M ATG7 RPL23A VASP TMEM87A STK10 STX4 CCDC86 SLC31A2 EPB41L1 FUNDC2 SLC29A3 HNRNPA2B1 CCNY LST1 SCEL SYNPO2 FGD3 TRRAP LMNB2 LUC7L3 ARID1A DEF8 PECAM1 SMG1 UBE2O PAXX ARRB1 CFL2 HDAC1 PTPN1 XRCC6 KIF13A GATAD2A MON1A MPHOSPH8 ALKBH5 LARP7 JUP MTSS1 PDCD4 KPNA3 TRA2B LEMD2 MIDEAS NISCH AAGAB R3HDM2 TRAM1 TCEA1 RANBP1 OBSCN TWF1 MACF1 C1orf52 PTK7 CLIP1 FCER1G HYOU1 C2CD2 DIDO1 VPS11 TMEM100 IBTK SKIC2 MRC1 PDLIM2 LARP1 PPP1R9B DNMT1 MIOS TMPO TBC1D9 ATP13A3 MTFR1L TELO2 RABEP1 GTPBP8 MAP3K7 DBN1 NAA30 SLC66A2 PPP1R3G XRCC4 ALG3 PPIL4 USP20 TICAM2 HDAC7 ZC3HC1 HP1BP3 BRF1 RAPGEF2 MAP3K2 FOSL2 RIN1 STUB1 GPSM1 CEBPZ DOP1B RER1 FNBP1L ARFGAP2 AHSG NOP58 RNF139 PEAK1 VCAN DCP1A PHACTR4 LUC7L KTN1 EIF3J N4BP1 SF3B2 EIF4EBP1 ITGB2 ITSN1 NCBP1 CD248 FRMD6 AP3D1 RABL6 DOCK2 UPP1 RAB44 ID2 PARD3 AHNAK PRCC FLII MAVS SMARCC2 MYO5A TP53BP1 HSPB1 SH3PXD2A SLC31A1 IQGAP1 VSIR PDS5A PDCD5 PARVA DYNC1H1 MTMR12 CD2AP MAP4K4 CBX3 DDX46 MME PLEKHO2 KANK2 ANK1 ARHGEF40 GASK1B RBM23 NAB2 SSH3 PI4KB MAPRE1 SULF2 MECP2 DCP1B RBM34 ZC3HAV1 CTIF FMNL1 PTMS OCA2 DENND1A CYBC1 FAM114A1 SP3 SPN WWC3 SCAF8 STRN PARP10 PACS2 IQSEC1 ACAP2 PSMA3 MORC2 MYLK STAT1 SMARCA4 LIMA1 DTNBP1 HDGFL3 NAP1L4 UBA1 GREM1 EIF2B5 COL3A1 ARHGAP5 CTTN HMOX1 SNRNP200 SEC16A RAB6A CAPZB HLA-E MLPH RPS6 CPSF7 PTPRA DAB2IP DPF2 HUWE1 SNX1 TRIM33 TCOF1 DOK1 SRSF9 ARHGAP1 APOBR RAF1 GPS1 ATP11B HSPH1 CFAP57 SLC2A6 FRMD8 TSC2 NIBAN1 CYBRD1 TNS1 PUM1 MAP3K3 SLC2A13 CENPA SEC61B LEO1 SCAMP2 SMCR8 URI1 TNC HCLS1 OGA NCK1 ASAP1 SMN1 PRKAG2 HPS4 ARHGAP18 NHSL1 BOD1L1 PGRMC1 RBM10 HNRNPUL1 GPR183 PTPRC ANK2 HNRNPA1 PKM CDC37 FOXK2 DMTN LPCAT2 WDFY3 SASH3 CDK17 HIC1 DFFA OPTN NFKB1 NFIA DPYSL3 ARHGEF12 SELENOP NFIC CRELD2 TPPP STXBP5 PRAG1 MTDH ENTR1 SYK MAP4K5 CNOT12 TBC1D5 YTHDC1 RPS6KA1 ABCA1 LGALS1 TAB1 MICALL1 SPTBN1 FLNB WIPI2 RAB38 CTNND1 MEPCE RBM14 TOP2B FRMD4A ZC3H11A SNX4 OSBPL3 INPP5D DNAJC9 CDK14 TGOLN2 SMIM13 TJAP1 CD34 VAPB G3BP2 GGA1 CLNS1A NSUN2 MYCBP2 CORO7 WDR77 CEP135 PGM3 H1-4 AMPD2 FAM184B CANX IWS1 PSD4 ATL1 BIN2 FXR2 NEK1 PHACTR2 SPP1 INF2 RBM17 STRIP1 TOR4A PAK1 CARMIL1 TRIO AFF4 WDR20 CEP170B LCP1 EHD4 NDRG3 LRCH4 GPSM3 UBXN7 MICAL1 ARHGEF17 SYMPK TTR GIGYF2 BNIP3L PLEKHF2 LIMD2 SPTAN1 PDE3B PURB TLN2 CD163L1 PRPF38A LAMTOR1 SYNRG ACBD5 GIT1 SH3BP5L PEA15 TMEM184B FUBP3 VCPIP1 USP24 TFEB SKAP2 UBR5 PDLIM7 SEC24B TCEAL4 STK3 PPFIA1 DOCK7 NEK9 ZNF362 EPS15L1 MSR1 AAAS ARFGAP1 RALY ALDOA STT3B RIC1 USP39 AKAP13 CDC42EP2 IL16 CGNL1 TNFAIP3 NAPRT PPP1R12C CLINT1 PXYLP1 TMEM106B HMGN1 CCP110 CKAP5 SLCO2B1 RTN1 MAGED2 RTN4 EIF5B PLIN1 PSMA5 SMARCAD1 RASIP1 RSL1D1 PPP4R3A MED19 MYO18A SH3BP4 SRSF7 CCDC9 NOP56 SLC4A1AP ZZEF1 H1-3 PPP6R3 SCAMP3 PLEC PSEN1 LAT2 SEC31A FNBP1 STMN1 CCDC97 BCLAF1 MTMR3 CDK18 PXN SRSF11 PA2G4 PRKD1 LTBP2 CAMKK1 PPFIBP2 NFAM1 FAM53B AHNAK2 F11R PHF2 MAP1A ECM2 LRRC47 NUCB2 KRI1 PPAN EHD2 CDR2 HSP90AB1 PTPN14 RHBDF2 RAPH1 SMARCA2 DIP2B RAD23B KLF3 EPRS1 BCAP31 CSTF3 ALDH1A1 SRSF2 DLGAP4 C11orf96 JUND CHPF2 REEP3 HVCN1 NEB BIN1 PPP1R2 LIMCH1 PPP1R13L PDLIM5 SLC18B1 TMBIM1 YWHAQ SPTB PIEZO1 TSPAN10 RPTOR PCBP2 CAVIN2 HLA-C SLC30A1 RNH1 SLC4A7 ZFR WWTR1 ERO1A SLC25A46 PGK1 APBB1IP RETREG2 STARD10 CNP EIF4G3 TMEM192 CNPY4 TAGLN GOLM1 PSIP1 DMXL1 POLD3 KLF2 LIMK1 CASKIN2 TAF12 OSTF1 P2RY8 GOLGA5 CD5 MYBBP1A USP10 LMNA TOM1 SLC43A2 BLOC1S3 EBAG9 EIF4ENIF1 TMSB4X GNAS PLCL2 DTX3L ARHGAP35 NEXN TMCC1 EEF2K EML1 FYB1 HDAC4 SOD1 CPD HABP4 RABGAP1 NUP153 NES RELL1 BAZ1A MAPK1IP1L NBEAL2 ZNRF2 ARHGEF2 NUMB PIK3AP1 HOOK3 BLVRA CLDN12 NFATC4 PRKCH PHC3 ARHGAP17 HBA1 PIP5K1C REPS1 NFIX RAD23A IFNAR1 FCHO2 ZNF740 UNC5B EPS8 UTP14A NUP160 OSBPL8 SEC22B DDX39A FBXW9 NELFE NHSL2 TERF2IP OSBPL1A TNS3 MTRES1 EIF4B EEF1B2 PTDSS1 AVEN STEAP3 TALDO1 NEMF KLC1 TBC1D9B IRAG2 NF1 MFAP1 LRRC41 SGTA ACIN1 PSMD2 RANBP2 TRIP12 TBC1D2 SPG11 CAP1 HDGFL2 HNRNPC NUFIP2 VPS4B SNAP23 DDX42 BRD3 STC2 ZNF687 EAPP BSG GIGYF1 IGFBP5 PDCL COL1A1 S100A9 BICD2 ATG4C ANAPC4 LSP1 UGCG ATF7IP ARL6IP4 UBL7 DNAJC1 TMEM94 ARHGAP12 ELF1 PATL1 EML3 SH3KBP1 RIPOR2 CCDC92 ZFYVE19 DOCK11 YBX1 LMBRD1 FBLN1 PRKAR2A LILRB4 PRRC2C CD2BP2 PFKP CRTC2 IGF2R BLTP3B TOM1L2 TOMM22 SH2D4A HSPB6 CARHSP1 NRBP2 RIPK2 PALMD H1-5 HACD3 C2 CCAR2 AP1M1 PAGR1 UBTF ESYT1 GRAP2 WAS MIIP DPM1 RAB11FIP1 PRKAA1 LPIN2 SVIL NR2C2 CAMSAP1 ATXN2L PIK3C2B CD163 EFTUD2 DCTN2 ERC1 DAP RPL14 ZC3H13 TWIST2 RASAL2 PRAM1 THUMPD1 SSR1 SORT1 CMKLR1 RNF20 TAB2 ALAD CATSPERG CCNYL1 PYGO2 BET1L USP47 BBX USP9X ITIH2 NUCLEOLIN ABI3 CETN2 CLK3 DTD1 MTMR1 RAD9A GSK3B HMGA1 KMT2D RNF113A BNIP2 ARFIP1 UBE2E1 HS1BP3 MYH10 MAST2 NDRG1 RRP8 ABLIM1 RAP1GAP2 PCYT1A STIM1 ITPR3 ZMYND8 GBF1 FBN1 SPATS2L CAMSAP2 EIF3B PAH RBM33 FTH1 RBM12B DENND4C SPECC1L PRKG2 RPRD1B MDH1 FAM174C GYPA CDH11 CASP7 ZDHHC5 C1orf35 PRMT3 TPD52L2 SHC1 PFDN4 TRAPPC12 NAV1 SLC4A2 ZNF830 NDRG2 SLC4A1 SCARF2 TRPV2 TRIP10 STAT3 TTC7A RFFL AQP1 ARHGAP45 CLASP2 RIPK3 ARHGAP21 CAMK2D WDR26 CAMKK2 CEP43 PKN2 WDR45B CHMP2B WDR7 EIF2S2 ZC3H4 TPI1 PPIG SSRP1 PML SRPK2 SRSF10 MAP1S SPINDOC CCDC43 HNRNPM SNIP1 KAT8 HBB ATG16L1 MREG MCM2 BAD IRF2BPL PPIA GYS1 GPR143 TBC1D10B NEK4 HDAC2 EML4 ZC3H18 MTM1 GDAP1 ARHGEF11 LPAR1 RSRC2 FYN CLU SDCBP LPP CRIP2 PTMA SRSF1 ZNF185 VIM PCIF1 OGFR MARK3 GNL1 LRPAP1 PTPN12 HSD17B4 PALM2AKAP2 SNX27 PLCL1 TIAM1 VDAC2 PIK3C2A SON ENO1 NCF2 ABR SCAF1 PI4KA PHLDA3 LEMD3 PHF8 MPRIP CPNE3 NUCKS1 ADGRA2 MAPK14 UTP18 UTP3 RAI14 PGM2 SLTM EEIG2 PFKL SQSTM1 A2M EEF1AKMT1 PNPLA2 MLANA WBP1L MAP4 GYG2 PDAP1 TRIM47 AKAP9 CLASRP HDLBP SGPP1 CHRDL1 CNPY2 USP8 TTYH3 LNPEP PTPN7 SIGLEC7 DIS3L2 PAK4 MRTFA PHF6 RBM12 DMXL2 CDC42EP3 MYH9 SPECC1 TDRP DOCK10 CUL4A PRPSAP2 CCNH NUMA1 IARS1 SPAG9 XRN2 GPATCH8 ZFYVE26 ENAH SIK3 ATP8A1 GFPT1 PCK2 ARFGEF2 GSDMD GAK RFTN1 NCK2 CDK16 SYNE1 SNTB2 SH2D3C WIPF1 TAOK3 USP5 RPS6KA3 ZFYVE16 FNDC1 NDC1 MYH11 PTDSS2 ZNF22 RETREG3 IRF2BP1 RHBDF1 STARD3NL SLC39A11 PTGES3 PNISR GAS7 DPYSL2 KANK1 EPS15 EEF1D TRAPPC10 TTC28 LILRB3 UCHL3 H1-2 PHIP NUP214 ZCCHC8 EAF1 MCRS1 NHERF1 TNIK JCAD RAVER1 SLC35F6 SH3BP1 PLEKHM2 DEK PPP1R12A FILIP1L CYBA CTTNBP2NL POLR2A CLIP2 VTI1B SP110 SLIRP PGM5 TANC2 OSBPL11 GOLGA4 SAMSN1 DNTTIP2 PANK2 OXSR1 FDX1 ILK CCM2 PDLIM4 LPXN HRH1 LASP1 ARGLU1 TBC1D17 EIF5 FLCN VAMP4 KDM2A FERMT2 LYSMD2 EIF2AK4 BAG3 PGAM1 CHERP DCLK1 RASAL3 PRKCD MIB2 FBXO41 RPL22L1 HDGF AKT1S1 GPN1 ITGAV PNN DST DDHD1 SELPLG CABLES1 SRPK1 ARHGAP30 STK11IP CDC42EP1 PRKD2 CNST AKT1 PRKAB1 TYROBP CLASP1 ZNF638 ATRX PRKDC RBM15 SNW1 ITPRID2 FOXO3 NCOA7 NBAS LMO7 GNG12 PALLD AP2M1 RAB11FIP5 ANKS1A LAIR1 SYAP1 BAIAP2L2 ASMTL

Column: mmc2.xlsx-Z_melanoma-Supplementary_table_1_Z_Scores_from_inferred_kinase_activity_INKA_analysis_Human_melanoma
Genes (70): MAP2K1 MAP3K2 MAP2K2 STK25 BCKDK MAPK1 NEK1 ABL1 FYN MTOR ARAF MAPK3 PDPK1 CAMK2A STK4 ILK MAP3K8 BCR PRKD1 HCK MAP2K3 PRKG2 MARK2 PRKCB PRKACB STK38 CLK3 PAK4 PAK2 PRKAA1 PRKD2 PRKD3 BLVRA CAMK2D BRAF PRKG1 MAP3K7 MAP2K6 LIMK1 RPS6KA3 LCK CAMK2G SRC YES1 CDK14 PAK1 PRKCH GSK3B MAP4K5 EEF2K GRK2 PRKACG PRKACA PRKCG CDK16 ATM PRKDC MYLK STK3 AAK1 PRKCA NEK4 MAPK14 GSK3A STK24 RPS6KA1 RAF1 AKT1 CDC42BPB PRKCD
